Paper: PMC12848688
Gene lists read by software from the paper's tables and supplementary files (Rummagene). Names were converted to human gene symbols, whatever the organism studied; row order is not kept.

Column: OncolRes-34-69453.nxml-Table_2-Description
Genes (8): BTLA, CD4, CD8B, CTLA4, LAG3, STAT5B, TGFB1, TIGIT
